Gene lists read by software from the paper's tables and supplementary files (Rummagene). Names were converted to human gene symbols, whatever the organism studied; row order is not kept.

Genes (25): ABT1, ESR1, TMEM14B, METRN, PTPN1, HAT1, DEK, RIPOR1, NOL7, GLI3, ILF2, PRKACA, ZNF467, MCM3, PDCL3, TFG, DNAI4, HACD1, CCND1, RANBP6, JCAD, SEZ6L, ITGA6, SEC13, ATF5
Column: cancers-14-00881.nxml--Symbol
Caption: EXD2, GREM1, NCR1, PARM1, MAST4, CTAGE11P, IMPG2, CTTN, MANBA, CSRNP2, OLFML2B, PDE10A, and BNC2. **Table 5**  Differentially expressed prior marker genes between pCR vs. RD in development dataset (GSE25066). Bold text indicates prior marker genesLRRC15PTGS1HGH1FBXO16SLC43A1EXD2SMARCA2GREM1NCR1PARM1ZNF395MAST4CTAGE11PIMPG2FN3KRPDCTN3CTTNTMEM258MANBACSRNP2NEU1OLFML2BMDH1PDE10AXRCC5BNC2

Genes (25): PTGS1, HGH1, SLC43A1, EXD2, FN3KRP, CSRNP2, PARM1, NCR1, MAST4, MANBA, FBXO16, TMEM258, MDH1, LRRC15, BNC2, PDE10A, GREM1, DCTN3, XRCC5, IMPG2, OLFML2B, SMARCA2, ZNF395, CTTN, NEU1
Column: cancers-14-00881.nxml--Symbol_1

Paper: PMC8870575
